Paper: PMC5374547 (part 1 of 5)
Gene lists read by software from the paper's tables and supplementary files (Rummagene). Names were converted to human gene symbols, whatever the organism studied; row order is not kept.

Column: 12859_2017_1467_MOESM7_ESM.xlsx-Validated_interactions-Unnamed_1
Caption: experimentally validated miRNA-target interactions with strong evidence in Module 1 and Module 3 achieve 1**7**  Experimentally validated miRNA sponge interactions and miRNA-target interactions in the modules identified by miRSM. (XLSX 11 kb)
Genes (16): ABHD17C, APH1A, CCNE1, DNMT3A, E2F3, ECT2, EZR, GALNT7, HDGF, KRAS, LEF1, MMP13, NPNT, SOX4, TPD52, TPM3

Column: 12859_2017_1467_MOESM7_ESM.xlsx-Validated_interactions-Module_2
Genes (5): KLF6, LRCH1, MBNL1, SERINC1, ZEB2

Column: 12859_2017_1467_MOESM7_ESM.xlsx-Validated_interactions-Unnamed_7
Genes (50): AKAP12, BCL6, BDNF, CAV1, CCND2, CDKN1C, CHL1, CREB5, CTDSP2, DLC1, EGFR, EGR1, ETS1, FBLN5, FERMT2, FGF9, FOXO1, GDF5, ID4, IGF1, KDR, KLF11, KLF9, MBNL3, MEF2C, MEOX2, MET, MSN, NFIB, PDGFRA, PPARA, RAB11FIP2, RAPGEF2, RECK, REV1, REV3L, SAP30L, SATB1, SLC2A4, SOD3, SOX5, SPRY2, TCEAL7, TCF21, TGFBR2, TGFBR3, WASF3, YAP1, ZBTB4, ZEB2

Column: 12859_2017_1467_MOESM3_ESM.xlsx-Hallmark_genes-Hallmark_genes
Caption: BRCA miRNAs, BRCA genes, and cancer hallmark genes can be seen in Additional file **3**  The list of BRCA miRNAs, BRCA genes, and cancer hallmark genes. There are 428 BRCA miRNAs, 2949 BRCA genes and 2224 cancer hallmark genes. (XLSX 77 kb)
Genes (2210): AATF, ABCA1, ABI1, ABI2, ABI3, ABL1, ABL2, ABR, ABRA, ACIN1, ACR, ACTL6A, ACVR1, ACVR1B, ACVR2A, ACVR2B, ACVRL1, ADAM10, ADAM11, ADAM9, ADAMTS1, ADAMTS8, ADAP1, ADCY7, ADCYAP1, ADGRA1, ADGRB1, ADIPOR1, ADIPOR2, ADM, ADORA1, ADORA2A, ADORA2B, ADORA3, ADRA1A, ADRA1B, ADRA1D, ADRA2A, ADRA2B, ADRA2C, ADRB1, ADRB2, ADRB3, AFAP1L2, AFDN, AGAP2, AGER, AGGF1, AGRN, AGRP, AGT, AGTR1, AIF1, AIFM1, AIFM3, AIMP1, AKAP10, AKAP11, AKAP12, AKAP4, AKAP7, AKAP8, AKAP9, AKT1, AKT1S1, AKT3, ALB, ALCAM, ALKBH1, ALOX12, ALOX15B, ALS2, ALX1, AMBP, AMFR, AMHR2, AMIGO1, AMIGO2, AMIGO3, AMOT, ANG, ANGPT1, ANGPT2, ANGPTL3, ANGPTL4, ANKRD1, ANOS1, ANP32A, ANXA1, ANXA3, ANXA4, ANXA5, ANXA9, AP3S1, APAF1, APBB1, APBB2, APC, APC2, APEX1, APH1A, API5, APLN, APLNR, APOA1, APOA4, APOA5, APOC3, APOE, APOL3, APPL1, APPL2, APTX, AR, ARAP1, ARAP3, ARF6, ARFGEF2, ARFIP2, ARFRP1, ARHGAP1, ARHGAP27, ARHGAP29, ARHGAP4, ARHGAP5, ARHGDIA, ARHGDIB, ARHGDIG, ARHGEF10L, ARHGEF11, ARHGEF7, ARID1A, ARL2BP, ARR3, ARRB1, ARTN, ASAH2, ASF1A, ASGR2, ASIC1, ASIC3, ASIP, ASNS, ATF6, ATF6B, ATM, ATP23, ATP2C1, ATP5IF1, ATP6AP2, ATP8A2, ATR, ATRIP, ATRX, ATXN3, AVEN, AVP, AVPR1A, AVPR1B, AVPR2, AXIN2, AXL, AZU1, B4GALNT2, B4GALT7, BABAM2, BAD, BAG1, BAG4, BAIAP2, BAK1, BAP1, BARD1, BAX, BBC3, BCAM, BCAR1, BCAR3, BCL10, BCL2, BCL2A1, BCL2L1, BCL2L10, BCL2L2, BCL3, BCL6, BDKRB2, BECN1, BFAR, BID, BIK, BIRC2, BIRC3, BIRC5, BIRC6, BLK, BLM, BLNK, BMI1, BMP1, BMP10, BMP2, BMP4, BMP7, BMPR1A, BMPR2, BNC1, BNIP1, BNIP2, BNIP3, BNIP3L, BNIPL, BRAF, BRAP, BRCA1, BRCA2, BRD8, BRSK1, BSG, BST2, BTC, BTG1, BTG2, BTG3, BTG4, BTK, BTRC, BUD31, C3, C3AR1, C4BPB, C5, C5AR1, CABP2, CABP5, CACNA1I, CADM1, CADM3, CALCA, CALCB, CALCOCO1, CALCR, CALCRL, CALM3, CALML5, CALY, CAMK1, CAMK2B, CAMK4, CAMKK2, CANT1, CAP1, CAP2, CAPN1, CAPN5, CAPNS1, CAPRIN2, CAPS, CARD10, CARD8, CARD9, CARHSP1, CARTPT, CASKIN1, CASP1, CASP2, CASP3, CASP7, CASP8, CASP8AP2, CASP9, CASR, CBL, CBLC, CBX4, CBY1, CC2D1A, CCDC88A, CCK, CCKAR, CCKBR, CCL1, CCL11, CCL13, CCL14, CCL15, CCL17, CCL18, CCL19, CCL2, CCL20, CCL22, CCL23, CCL24, CCL25, CCL3, CCL3L3, CCL4, CCL5, CCL7, CCL8, CCM2, CCN4, CCN5, CCN6, CCNA2, CCND1, CCND2, CCND3, CCNO, CCR1, CCR10, CCR2, CCR3, CCR5, CCR6, CCR8, CCR9, CCRL2, CD101, CD14, CD160, CD164, CD19, CD2, CD209, CD226, CD24, CD244, CD27, CD274, CD276, CD28, CD2AP, CD33, CD34, CD36, CD3E, CD3G, CD40, CD40LG, CD47, CD59, CD70, CD74, CD79A, CD81, CD83, CD84, CD86, CD93, CDA, CDC123, CDC25B, CDC42BPA, CDC42BPB, CDC42BPG, CDC42EP3, CDC42SE1, CDC42SE2, CDC45, CDC6, CDC7, CDH13, CDH5, CDHR2, CDIP1, CDK1, CDK10, CDK11A, CDK11B, CDK13, CDK2, CDK2AP1, CDK4, CDK5R1, CDK5RAP1, CDK6, CDKL2, CDKN1A, CDKN1B, CDKN1C, CDKN2A, CDKN2AIP, CDKN2B, CDKN2C, CDKN2D, CDKN3, CDS1, CDSN, CDT1, CEACAM6, CEBPG, CECR2, CELSR1, CEP43, CEP57, CERCAM, CFL1, CFLAR, CGA, CGREF1, CGRRF1, CHEK1, CHEK2, CHL1, CHMP1A, CHRM1, CHRM2, CHRM3, CHRM4, CHRM5, CHRNA1, CHRNA2, CHRNA3, CHRNA4, CHRNA6, CHRNA7, CHRNB1, CHRNB2, CHRNB3, CHRNB4, CHRND, CHRNE, CHRNG, CHUK, CIAO1, CIAPIN1, CIB1, CIDEA, CIDEB, CILK1, CITED2, CKLF, CLCF1, CLDN1, CLDN10, CLDN11, CLDN12, CLDN14, CLDN15, CLDN16, CLDN17, CLDN18, CLDN19, CLDN2, CLDN20, CLDN22, CLDN23, CLDN3, CLDN4, CLDN5, CLDN6, CLDN7, CLDN8, CLDN9, CLEC11A, CLEC1A, CLEC1B, CLEC2D, CLEC4A, CLEC5A, CLEC7A, CLIC1, CLIC2, CLIC3, CLIC4, CLN3, CLNK, CLOCK, CMKLR2, CNGA3, CNKSR1, CNOT7, CNOT8, CNR1, CNR2, CNTN4, CNTNAP1, COL11A1, COL13A1, COL16A1, COL18A1, COL4A3, COMMD7, COPS3, CORO1C, CORO2A, CORT, CRABP1, CRABP2, CREB1, CREBL2, CREM, CRH, CRHBP, CRHR1, CRHR2, CRIPTO, CRK, CRKL, CRNN, CRYAA, CRYAB, CSF1, CSF1R, CSF3, CSNK1D, CSNK1E, CSNK1G2, CSNK1G3, CSNK2A1, CSNK2A2, CSNK2B, CTBP1, CTBP2, CTF1, CTNNA3, CTNNB1, CTNNBIP1, CTNND2, CUL1, CUL2, CUL3, CUL4A, CUL5, CX3CL1, CX3CR1, CXCL1, CXCL10, CXCL11, CXCL12, CXCL14, CXCL5, CXCL6, CXCL8, CXCL9, CXCR2, CXCR4, CXCR5, CXCR6, CXXC5, CYCS, CYFIP2, CYTL1, DAD1, DAPK1, DAPK2, DAPK3, DAPP1, DAXX, DBNL, DCBLD2, DDAH1, DDAH2, DDB1, DDB2, DDR2, DDX11, DDX54, DEDD2, DEFB1, DEFB4A, DEK, DERL1, DERL2, DERL3, DFFA, DFFB, DGKA, DGKK, DHCR24, DHPS, DHRS2, DIABLO, DIRAS3, DLC1, DLEC1, DLG1, DLG4, DLG5, DLL4, DMPK, DNAJA2, DNM1L, DOCK1, DOCK2, DOK1, DOK2, DPYSL2, DPYSL3, DPYSL5, DRC4, DRD1, DRD2, DRD3, DRD4, DRD5, DRG2, DTNA, DTX1, DUOX1, DUOX2, DUSP10, DUSP16, DUSP2, DUSP22, DUSP4, DUSP6, DUSP8, DUSP9, DYRK2, EBI3, ECEL1, ECM1, ECT2, EDA, EDA2R, EDARADD, EDN1, EDN2, EDN3, EDNRA, EDNRB, EEF1D, EEF1E1, EFNB3, EFS, EGF, EGFR, EGR4, EID2, EIF2AK2, EIF2AK3, EIF4G2, ELANE, ELK3, ELMO1, EMCN, EMP3, ENG, ENO1, ENPEP, ENPP2, ENPP7, ENTPD1, EPAS1, EPGN, EPHA1, EPHA2, EPHA3, EPHA4, EPHB1, EPHB3, EPS15, EPS8, ERBB2, ERBB3, ERBB4, ERBIN, ERC1, ERCC1, ERCC2, ERCC3, ERCC4, ERCC5, ERCC6, ERCC8, EREG, ERG, ERN1, ESR1, ESR2, ETS1, EXO1, EXT1, EXT2, F10, F12, F13A1, F13B, F2, F2R, F2RL1, F2RL2, F2RL3, F5, F7, F8, F9, FABP3, FABP6, FABP7, FADD, FAF1, FAM107A, FANCA, FANCC, FANCG, FARP2, FAS, FASLG, FASTK, FASTKD4, FCGR1A, FCGR2B, FCMR, FEN1, FER, FEZ1, FEZ2, FFAR1, FFAR2, FFAR3, FGD1, FGD2, FGD4, FGD5, FGD6, FGF10, FGF11, FGF12, FGF13, FGF14, FGF16, FGF17, FGF18, FGF2, FGF20, FGF21, FGF3, FGF4, FGF5, FGF6, FGF7, FGF9, FGFBP1, FGFR1, FGFR3, FGFR4, FIBP, FKBP1A, FKBP8, FLNA, FLNB, FLT1, FLT3, FLT3LG, FLT4, FMOD, FNTA, FOSL1, FOXC1, FOXC2, FOXH1, FOXL2, FOXN3, FOXO1, FOXO4, FOXP3, FPR1, FPR2, FPR3, FRK, FRS2, FRS3, FRZB, FSHB, FSHR, FTH1, FYB1, FYN, FYRD1, G3BP1, GAB1, GABBR1, GABBR2, GABRA1, GABRA2, GABRA3, GABRA4, GABRA5, GABRA6, GABRB1, GABRB2, GABRB3, GABRD, GABRE, GABRG2, GABRQ, GABRR1, GABRR2, GADD45A, GADD45B, GADD45G, GALR1, GALR2, GALR3, GAP43, GAS1, GAS6, GAS7, GCG, GCGR, GCLC, GDF10, GDF15, GDF5, GDF9, GDI1, GDI2, GDNF, GEM, GFRA2, GFRA3, GGCX, GH1, GHRH, GHRHR, GHRL, GHSR, GIP, GIPR, GIT1, GIT2, GJA1, GKAP1, GLI1, GLI2, GLI3, GLMN, GLO1, GLP1R, GLP2R, GLRA1, GLRA2, GLRB, GMFB, GMIP, GML, GMNN, GNA11, GNA12, GNA13, GNA14, GNA15, GNAI2, GNAI3, GNAL, GNAQ, GNAS, GNAZ, GNB1, GNB2, GNB3, GNG10, GNG11, GNG12, GNG3, GNG4, GNG7, GNL1, GNRH1, GNRH2, GNRHR, GOLT1B, GP1BA, GP6, GP9, GPER1, GPHRA, GPNMB, GPR12, GPR143, GPR15, GPR17, GPR173, GPR176, GPR183, GPR19, GPR20, GPR21, GPR22, GPR25, GPR27, GPR3, GPR31, GPR32, GPR34, GPR35, GPR37, GPR39, GPR4, GPR42, GPR45, GPR50, GPR52, GPR55, GPR6, GPR65, GPR68, GPR75, GPR85, GPRC5A, GPRC5C, GPS1, GPS2, GPSM2, GPX1, GRAP, GRAP2, GRB10, GRB14, GRB2, GRB7, GRIA1, GRIA2, GRIA3, GRIA4, GRID2, GRIK1, GRIK2, GRIK3, GRIK4, GRIN2A, GRIN2B, GRIN2C, GRK1, GRK2, GRK3, GRK4, GRK5, GRK6, GRM1, GRM2, GRM3, GRM4, GRM5, GRM6, GRM7, GRM8, GRP, GRPR, GSK3B, GSTP1, GTF2H1, GTF2H4, GTF2I, GTPBP1, GTPBP2, GTPBP4, GUCA1B, GUCA1C, GUCY1A1, GUCY1B1, GUCY2C, GUCY2D, GUCY2F, GZMA, GZMB, HACD3, HASPIN, HBEGF, HBS1L, HCAR3, HCFC1, HCLS1, HCRTR1, HCRTR2, HDAC1, HDAC3, HEXIM1, HEXIM2, HGF, HGS, HINT1, HIP1, HIPK2, HIPK3, HMGB1, HMGB2, HMGCR, HMOX1, HNF4A, HNRNPAB, HNRNPK, HOMER1, HOMER2, HOMER3, HOXC10, HPGD, HRAS, HRH1, HRH2, HRH3, HRK, HSP90B1, HSPA1B, HSPA9, HSPB1, HTATIP2, HTR1A, HTR1B, HTR1D, HTR1E, HTR1F, HTR2A, HTR2B, HTR4, HTR5A, HTR6, HTR7, HUNK, HUS1, IAPP, ICOSLG, IER3, IFI16, IFI6, IFITM1, IFNA2, IFNAR1, IFNAR2, IFNB1, IFNG, IFNGR1, IFNGR2, IFNK, IFNL1, IFNW1, IFT57, IGF1, IGF1R, IGF2, IGF2R, IGFALS, IGFBP1, IGFBP4, IGFBP6, IGFBP7, IGHMBP2, IGSF1, IGSF6, IKBKE, IKBKG, IL10, IL10RB, IL11, IL12A, IL12B, IL12RB1, IL12RB2, IL13RA1, IL15, IL15RA, IL17C, IL17F, IL18, IL18R1, IL18RAP, IL1A, IL1B, IL2, IL20, IL21, IL22RA2, IL27RA, IL2RA, IL2RB, IL3, IL31RA, IL33R, IL36R, IL4, IL4R, IL5RA, IL6, IL6R, IL6ST, IL7, IL7R, IL9, IL9R, IMPA1, IMPA2, ING1, ING2, ING4, ING5, INHA, INHBA, INPP1, INPP4A, INPP4B, INPP5D, INS, INSL4, INSR, IP6K2, IPO7, IPO8, IQGAP1, IQGAP2, IRAK1, IRAK1BP1, IRAK2, IRAK3, IRF9, IRS1, IRS2, IRS4, ITGA2, ITGB1, ITGB1BP1, ITGB1BP2, ITGB2, ITGB3, ITGB3BP, ITPK1, ITPKA, ITPKB, ITPR2, ITPR3, JAK2, JMY, KALRN, KAT2B, KAT5, KCNIP1, KCNIP2, KCNIP3, KDR, KHDRBS1, KIFAP3, KIR2DL4, KIT, KITLG, KLF10, KLF11, KLF4, KLK8, KLRB1, KLRC1, KLRC2, KLRD1, KLRF1, KLRG1, KLRK1, KNG1, KRIT1, KRT18, KRT2, KRT4, L3MBTL4, LALBA, LAMA1, LAMB1, LAMC1, LAMTOR5, LANCL1, LAT, LAT2, LATS1, LATS2, LAX1, LCK, LCP2, LDOC1, LEFTY1, LEFTY2, LEPR, LETM1, LGALS1, LGALS3BP, LGALS7, LGALS9, LGR5, LHB, LHCGR, LIF, LIFR, LIG1, LIG3, LIG4, LILRA1, LILRA2, LILRA3, LILRB2, LILRB3, LILRB4, LILRB5, LIMD1, LIMK1, LITAF, LMAN1, LMO4, LPAR2, LPAR3, LPAR4, LPXN, LRP5, LRP6, LRP8, LRRN2, LST1, LTA, LTB, LTB4R, LTB4R2, LTBP2, LTBR, LTK, LY6E, LY96, LYN, LYST, MADCAM1, MADD, MAGED1, MAGI1, MAL, MALT1, MAML1, MAML2, MAML3, MAP2K1, MAP2K3, MAP2K4, MAP2K5, MAP2K6, MAP2K7, MAP3K10, MAP3K11, MAP3K12, MAP3K13, MAP3K2, MAP3K20, MAP3K3, MAP3K4, MAP3K5, MAP3K6, MAP3K7, MAP3K9, MAP4K1, MAP4K2, MAP4K3, MAP4K4, MAP4K5, MAPK1, MAPK10, MAPK11, MAPK12, MAPK13, MAPK14, MAPK6, MAPK7, MAPK8, MAPK8IP1, MAPK8IP2, MAPK8IP3, MAPK9, MAPKAPK2, MAPKAPK3, MAPKAPK5, MAPRE2, MARCO, MARK1, MARK2, MARK4, MAS1, MAST1, MATK, MAVS, MBIP, MC1R, MC2R, MC3R, MC4R, MC5R, MCC, MCHR1, MCL1, MCM3, MCTS1, MDFI, MDFIC, MDGA1, MDM2, MDM4, MED1, MED12, MED13, MED14, MED16, MED17, MED24, MED30, MED4, MERTK, MFN2, MGP, MGST2, MGST3, MIA3, MIB2, MIER1, MIF, MINK1, MKNK1, MKNK2, MLF1, MLH1, MLN, MLNR, MMRN1, MMS19, MNAT1, MNT, MOAP1, MPG, MPL, MPO, MPP1, MPP2, MPP3, MPZL1, MPZL2, MRAS, MRE11, MS4A2, MSH2, MSH3, MSH5, MSH6, MST1R, MTA1, MTCH1, MTNR1A, MTNR1B, MTSS1, MUL1, MUSK, MUTYH, MX1, MXD4, MXI1, MYC, MYD88, MYH9, MYO16, MYO18A, MYO6, MYO9B, NAE1, NAIP, NAMPT, NAP1L1, NBN, NCAM2, NCK1, NCK2, NCKIPSD, NCR1, NCR2, NCSTN, NDFIP1, NDFIP2, NDN, NDP, NDUFA13, NDUFS3, NDUFS4, NECTIN1, NECTIN2, NECTIN3, NEDD9, NEK11, NEK6, NET1, NEXN, NF1, NF2, NFAM1, NFATC1, NFKB1, NFKBIB, NHEJ1, NINJ2, NLGN1, NLK, NLRC3, NLRC4, NLRP12, NMB, NMBR, NME1, NME2, NME5, NMI, NMU, NMUR1, NMUR2, NOD1, NOD2, NOL3, NOL8, NOP2, NOTCH1, NOTCH2, NOX4, NPBWR1, NPBWR2, NPFF, NPFFR2, NPM1, NPR2, NPTN, NPY, NPY1R, NPY2R, NPY5R, NR1H4, NR1I2, NR1I3, NR2E3, NR2F1, NR2F2, NR2F6, NR3C1, NR3C2, NR4A1, NR4A3, NRDC, NRG2, NRGN, NRP1, NRP2, NRTN, NRXN1, NRXN3, NSMAF, NTF3, NTHL1, NTRK1, NTRK2, NTRK3, NTSR1, NUAK2, NUDT4, NUP62, NUP85, NUSAP1, OGG1, OGT, OMP, OPA1, OPHN1, OPN1LW, OPN1MW, OPN1SW, OPN3, OPRD1, OPRK1, OPRL1, OPRM1, OPTN, OR10J1, OR1D2, OR1D4, OR1D5, OR1E2, OR3A2, OR52A1, ORC1, ORC2, ORC4, ORC5, OSGIN1, OSM, OSMR, OSTF1, OTUD7B, OTX2, OXGR1, OXSR1, OXT, P2RX1, P2RX3, P2RX4, P2RX5, P2RX6, P2RX7, P2RY1, P2RY11, P2RY2, P2RY4, P2RY6, PA2G4, PABPC4, PAFAH1B1, PAG1, PAK1, PAK2, PAK4, PARD3, PARD6B, PARK7, PARP1, PARP3, PARP9, PAWR, PAX7, PCBP4, PDAP1, PDC, PDE11A, PDE4A, PDE7B, PDE9A, PDF, PDGFA, PDGFRA, PDGFRB, PDIA2, PDIA3, PDK1, PDPK1, PDS5B, PEA15, PECAM1, PEG10, PENK, PEX11A, PF4, PGF, PGR, PHB1, PI4KB, PIAS1, PICK1, PIDD1, PIF1, PIGU, PIK3CB, PIK3CG, PIK3R1, PIK3R2, PIK3R3, PIKFYVE, PILRA, PIM1, PINK1, PIP4K2B, PIP5K1A, PITPNC1, PKD1, PKD2L1, PKHD1, PKN1, PKN2, PKN3, PLA2G1B, PLAA, PLAAT4, PLAGL1, PLAT, PLAU, PLCB2, PLCE1, PLCH1, PLCL1, PLD1, PLD2, PLEKHG5, PLG, PLK2, PLPP1, PLPP3, PMAIP1, PML, PMS1, PMS2, PNKP, PNOC, POLA1, POLB, POLD1, POLE, POLE2, POLG, POLG2, POLH, POLI, POLL, POLQ, POLR1G, POMC, POU1F1, POU3F2, PPARG, PPARGC1A, PPARGC1B, PPFIA1, PPIC, PPM1A, PPM1D, PPM1G, PPP1R12B, PPP1R13B, PPP1R15A, PPP1R17, PPP1R1B, PPP1R9B, PPP2R3B, PPP5C, PPT1, PRDM4, PRDX2, PRDX4, PREX2, PRIM1, PRIM2, PRKAA1, PRKAA2, PRKAB1, PRKAB2, PRKACB, PRKAG1, PRKAG3, PRKAR1A, PRKAR2A, PRKAR2B, PRKCG, PRKCZ, PRKD3, PRKG1, PRKG2, PRKRA, PRL, PRLHR, PRLR, PRMT1, PRMT2, PROC, PROK2, PROS1, PRSS2, PRSS3, PRTN3, PSEN1, PSEN2, PSENEN, PSTPIP1, PTAFR, PTCH1, PTEN, PTGDR2, PTGER1, PTGER2, PTGER3, PTGER4, PTGES3, PTGFR, PTGIR, PTH, PTH1R, PTHLH, PTK2, PTK2B, PTK7, PTN, PTPN1, PTPN11, PTPN22, PTPN6, PTPRC, PTPRD, PTPRF, PTPRG, PTPRJ, PTPRT, PTPRU, PURA, PWP2, PXN, PYCARD, PYDC1, PYY, QRFP, QRFPR, QSOX1, RAB6C, RAC1, RAC2, RAD1, RAD17, RAD21, RAD23A, RAD23B, RAD50, RAD51, RAD51B, RAD51C, RAD52, RAD54B, RAD54L, RAD9A, RALA, RALB, RALBP1, RAMP1, RAN, RANBP1, RANGAP1, RAP1A, RAP1GAP, RAP2A, RAP2B, RAPGEF1, RAPGEF4, RAPGEFL1, RARB, RARRES1, RASA1, RASAL2, RASD1, RASGRP1, RASGRP4, RASL10A, RASSF1, RB1, RBBP4, RBBP8, RBFOX2, RBPJL, RCAN1, RCVRN, RECQL, RECQL4, RECQL5, REG1A, REG3A, REL, RELA, REN, REPS2, RERG, RET, REV1, REV3L, RFC1, RFC3, RFC4, RGMB, RGN, RGR, RGS1, RGS11, RGS12, RGS14, RGS16, RGS19, RGS2, RGS20, RGS3, RGS4, RGS5, RGS9, RHBDL1, RHEB, RHO, RHOA, RHOB, RHOC, RHOD, RHOG, RHOH, RIC8B, RICTOR, RIN1, RINT1, RIPK1, RIPK2, RIPK3, RIT1, RIT2, RND1, RND2, RNF14, RNF7, ROBO1, ROBO2, ROCK1, ROPN1B, ROR1, ROR2, ROS1, RPA1, RPA2, RPA4, RPAIN, RPL17, RPRM, RPS27, RPS6KA1, RPS6KA2, RPS6KA3, RPS6KA4, RPS6KA5, RPS6KA6, RPS6KB1, RPS6KB2, RPS6KC1, RRAD, RRAGA, RRAGB, RRAGC, RRAS, RREB1, RRH, RSU1, RTKN, RTN4, RTN4RL1, RTN4RL2, RUNDC3A, RUNX3, RUVBL2, RXFP3, RYK, S100A11, S100A2, S100A4, S100A6, S100P, S1PR1, S1PR2, S1PR3, S1PR4, SAA1, SAG, SCAP, SCG2, SCIN, SCTR, SECTM1, SELENOS, SEMA3B, SEMA4D, SEMA4F, SERGEF, SERPINB2, SERPINB9, SERPINE1, SERTAD1, SERTAD2, SERTAD3, SESN1, SET, SETX, SFN, SFRP1, SFRP4, SFRP5, SFTPD, SGK2, SGSM3, SH2B2, SH2D2A, SH2D3A, SH2D3C, SH3BP2, SH3BP5, SH3GL1, SH3GL2, SH3GL3, SH3GLB1, SHB, SHC1, SHC3, SHH, SHISA5, SHROOM2, SIAH1, SIAH2, SIGIRR, SIGLEC8, SIK1, SIK2, SIRPB1, SIRPG, SIT1, SKAP1, SKAP2, SKIL, SLA2, SLAMF1, SLC20A1, SLC35B2, SLC44A2, SLIT1, SLIT2, SMAD1, SMAD2, SMAD3, SMAD4, SMAD5, SMAD7, SMC1A, SMC3, SMPD1, SMUG1, SMURF1, SNCA, SNX6, SOCS1, SOCS2, SOCS3, SOCS5, SOCS6, SOD1, SON, SORBS1, SOS1, SOST, SPDYA, SPEG, SPG7, SPHK1, SPN, SPON2, SPRED1, SPRED2, SPRR3, SQSTM1, SRC, SRF, SRI, SRP72, SRPK1, SRPK2, SSR1, SST, SSTR1, SSTR2, SSTR3, SSTR4, SSTR5, STAM, STAMBP, STAP1, STAT1, STAT2, STAT3, STAT4, STAT5A, STAT5B, STAT6, STC1, STC2, STK11, STK17A, STK17B, STK24, STK25, STK3, STK38, STK38L, STK4, STMN1, STRN4, STUB1, STX2, STYXL1, SUFU, SUMO1, SYK, TAAR1, TAAR5, TAAR6, TAAR8, TAAR9, TAB1, TAB2, TAC3, TACR1, TACR2, TACR3, TACSTD2, TANK, TAOK2, TAOK3, TAS2R1, TAS2R3, TAS2R4, TAS2R5, TAX1BP1, TAX1BP3, TBC1D8, TBK1, TBL1X, TBL3, TBX2, TBX3, TBX5, TBXA2R, TCF7L2, TCIRG1, TDG, TDP2, TEK, TENM1, TERF2, TERF2IP, TFAM, TFG, TFPI, TGFA, TGFB1, TGFB1I1, TGFB2, TGFB3, TGFBI, TGFBR1, TGFBR2, TGFBR3, TGFBRAP1, THAP12, THBD, THBS4, THRAP3, THY1, TICAM1, TICAM2, TIE1, TIMP1, TIPIN, TLE1, TLE2, TLE3, TLK1, TLK2, TLR1, TLR2, TLR3, TLR4, TLR6, TM4SF4, TMED1, TMED4, TMEM101, TMEM11, TMEM9B, TMPRSS6, TMX1, TNF, TNFAIP3, TNFAIP6, TNFAIP8, TNFRSF10A, TNFRSF10B, TNFRSF10C, TNFRSF10D, TNFRSF11A, TNFRSF11B, TNFRSF13B, TNFRSF14, TNFRSF17, TNFRSF18, TNFRSF1A, TNFRSF25, TNFRSF6B, TNFRSF8, TNFRSF9, TNFSF10, TNFSF12, TNFSF13, TNFSF13B, TNFSF14, TNFSF15, TNFSF18, TNFSF4, TNFSF8, TNFSF9, TNIK, TNK2, TNN, TNP1, TOB1, TOB2, TOP2A, TP53, TP53BP2, TP53I11, TP63, TP73, TPD52L1, TPT1, TPTE, TRADD, TRAF2, TRAF3, TRAF3IP2, TRAF4, TRAF5, TRAF6, TRAF7, TRAIP, TRAT1, TREM1, TREX2, TRH, TRHDE, TRHR, TRIAP1, TRIM13, TRIM28, TRIM38, TRIO, TRIP10, TRIP6, TRO, TRPV1, TRPV4, TRRAP, TSC1, TSHB, TSHR, TSPAN31, TSPAN6, TSPYL2, TTK, TXN, TXNDC5, TXNL1, TYRO3, TYROBP, UBB, UBE2A, UBE2B, UBE2N, UBE2V1, UBE2V2, UBR5, UCN, UHMK1, ULK1, UMOD, UNC5C, UNG, UPF1, UTP11, UTP20, UTS2R, UVRAG, VANGL2, VAPA, VAPB, VAV3, VCL, VCP, VDAC1, VDR, VEGFA, VEGFB, VEGFC, VEGFD, VHL, VIP, VIPR1, VIPR2, VLDLR, VOPP1, VWC2, VWF, WARS1, WAS, WASF2, WLS, WNK1, WNK2, WNK3, WNK4, WNT1, WNT5A, WNT8B, WRNIP1, XAB2, XCL1, XCL2, XCR1, XIAP, XPC, XPR1, XRCC2, XRCC3, XRCC4, XRCC6, YWHAE, YWHAH, YWHAZ, ZBTB17, ZBTB33, ZDHHC13, ZDHHC17, ZFYVE9, ZIC1, ZNF675, ZPR1, ZYX

Column: 12859_2017_1467_MOESM1_ESM.xlsx-Module_1-miRNA_sponges_546
Caption: is set to −0.3 for the reconstruction of miRNA-target interactions. As shown in Table **1**  miRNA sponge modules and module-specific miRNA sponge interactions. Four modules are identified by miRSM with the default parameter setting. The module-specific miRNA sponge interactions only exist in a single miRNA sponge module. (XLSX 15 mb)
Genes (542): AAGAB, ABHD12, ABHD17C, ACTG1, ADAMTS14, ADIPOR1, ADM2, ADNP, ADSS2, AFTPH, AHCY, AIFM1, ALDH18A1, AMMECR1, ANAPC7, ANKRD22, ANLN, AP1AR, AP1S1, AP1S3, APH1A, ARF1, ARF3, ARFIP2, ARHGAP11A, ARHGAP39, ARL3, ARPC5, ASF1B, ATAD2, ATP5IF1, ATP6AP1, ATP6V1G1, ATP8B1, AUNIP, AURKA, B4GALT3, BAIAP2L1, BCL9, BICDL1, BIRC5, BMP8A, BPNT1, BRCC3, BRIP1, BSPRY, BUB3, BZW1, C1QTNF6, C1orf74, C21orf58, C2orf15, CABLES2, CACFD1, CACNB3, CACYBP, CAMK2N2, CANT1, CAPZA1, CARD14, CBX2, CBX3, CBX4, CCDC120, CCN4, CCNA2, CCNB1, CCNE1, CCNE2, CCNF, CD2AP, CDC42SE1, CDC6, CDC7, CDCA4, CDCA5, CDCA8, CDK1, CDS1, CDT1, CELSR3, CEMIP, CENPA, CENPF, CENPK, CENPL, CENPU, CEP55, CEP85, CERS2, CILP2, CIT, CKAP2L, CKAP4, CLEC5A, CLSPN, CNIH2, COG2, COL10A1, COL11A1, COL24A1, COPA, CORIN, CORO2A, CRACD, CRB3, CSTF3, CTXN1, CYB561, DARS2, DBF4, DBNDD1, DCAF13, DCAF7, DCTPP1, DDR1, DEPDC1, DEPDC1B, DHTKD1, DHX34, DIABLO, DIAPH3, DLG3, DNMT3A, DOLPP1, DOP1B, DPM2, DSN1, DTL, E2F1, E2F3, E2F5, E2F7, E2F8, EAF1, ECE2, ECT2, EEIG1, EFNA3, EFNA4, EIF2AK1, ELAVL1, ELAVL2, EME1, ENTPD7, ENY2, EPN3, ERBB3, ESCO2, ESM1, ESRP1, ESRP2, EZR, FAM110A, FAM111B, FAM241B, FANCA, FANCD2, FANCF, FANCI, FBN2, FBXL19, FBXO45, FBXO46, FEN1, FKBP4, FLVCR1, FN1, FOXM1, FOXP3, FOXRED2, FUS, FXYD3, GALNT1, GALNT7, GATA3, GEMIN7, GINS1, GINS2, GJB2, GOLM1, GOLT1B, GON7, GPR68, GPRC5A, GPRIN1, GRHL2, GRM4, GRM8, GSK3A, GSKIP, GTSE1, H2AX, HAGHL, HAPLN1, HDGF, HID1, HJURP, HM13, HMGA1, HMGB3, HMGN1, HMMR, HNRNPA2B1, HNRNPAB, HNRNPC, HNRNPF, HNRNPU, HOXC11, HOXC13, HPRT1, HSF2BP, HSPA5, IBSP, IFT22, ILDR1, INHBA, INTS14, IPPK, IQGAP3, IRX5, ISG20L2, JARID2, JPT1, KCNJ11, KCTD13, KCTD5, KDF1, KDM5B, KIF11, KIF14, KIF15, KIF18A, KIF21A, KIF23, KIF24, KIF26B, KIF2C, KIF4A, KIF4B, KNOP1, KNSTRN, KRAS, LAGE3, LAMP5, LEF1, LMNB1, LPAR2, LRRC1, LRRC15, LRRC46, LRRC56, LRRC59, LRRC8E, LSM14B, LSM4, LTAP1, LYPLA2, MACO1, MACROH2A1, MAD2L1, MAL2, MANEAL, MAP7, MAPK13, MAPKAPK2, MARCKSL1, MARK2, MATN3, MAZ, MBOAT2, MBOAT7, MCM10, MCM2, MCM4, METTL1, MIPOL1, MISP, MKI67, MMP1, MMP11, MMP13, MORF4L2, MRGBP, MRPL17, MRPL3, MRPL42, MSI2, MTHFD2, MYB, MYCBP, MYO5B, NABP2, NACC1, NAT14, NCAPG, NCAPH, NCOA5, NDE1, NDRG3, NDUFAF6, NDUFB4, NECTIN2, NECTIN4, NEK2, NHERF1, NIPSNAP1, NONO, NPNT, NSD2, NSF, NUDT16L1, NUP210, NUSAP1, ODF2, OLR1, ORC6, OSTC, OTUB2, OVOL1, P3H4, P4HB, PACC1, PAGR1, PAICS, PAK4, PAQR4, PARD6B, PARN, PARP1, PBK, PCLAF, PDIA4, PDIA6, PDIK1L, PDRG1, PDXDC1, PEX11B, PFKFB4, PGK1, PGP, PHF6, PHKG2, PIGM, PIK3R2, PIMREG, PIP4K2C, PITX1, PKM, PLK4, PMM2, POC1A, POGK, POLQ, POSTN, PPME1, PRC1, PRIM2, PROM2, PRR11, PRR15L, PRRC1, PRRG2, PRRG4, PRSS8, PSRC1, PTBP1, PTK6, PYCR1, PYCR3, PYGO2, R3HDM1, RAB10, RAB11FIP4, RAB17, RAB26, RAB5IF, RAB8A, RABIF, RACGAP1, RAD51, RAD51AP1, RALGPS2, RAP2C, RASL11B, RASSF7, RAVER1, RBBP8NL, RBM47, RBM8A, RCC1, RCC2, RELT, RFC2, RHPN1, RIPPLY3, RMI1, RMI2, RNF187, RNF34, RNFT2, RPS6KA1, RPUSD1, RRM2, RTKN2, RUMY1, RUMY2, RUMY4, RUSC1, S100A14, SACK1D, SACK1H, SAE1, SAMD10, SAMD12, SAPCD2, SBK1, SDC1, SDHC, SEC23B, SEC61A1, SEC61A2, SELENOI, SEMA4A, SEMA4B, SEPHS2, SFPQ, SFXN2, SGO1, SHCBP1, SHROOM2, SHTN1, SIPA1L3, SKA1, SKA3, SLC12A8, SLC20A1, SLC24A2, SLC25A22, SLC25A44, SLC2A1, SLC35A2, SLC35B2, SLC35D4, SLC37A1, SLC39A11, SLC39A9, SLC44A1, SLC4A5, SLC50A1, SLC52A3, SMC4, SMG7, SNRNP25, SNRPD1, SNRPE, SORD, SOX12, SOX4, SPATA33, SPATS2, SPC25, SPINT1, SPINT2, SRP9, SRPRB, SRSF1, SRXN1, SSX2IP, ST14, STIL, STMN1, STRA6, STRBP, STX1A, SUCO, SUMO3, TBL2, TESMIN, TET3, TFAP2A, TFRC, TIMELESS, TIMM17A, TK1, TMED3, TMEM125, TMEM184A, TMEM63B, TMEM79, TMEM9, TOMM34, TOP1, TOP2A, TOR2A, TOR3A, TPD52, TPI1, TPM3, TPX2, TRAF4, TRAF7, TRAPPC14, TRIB3, TRIM11, TRIM46, TRIM59, TRIM62, TRIP13, TSEN34, TTC39A, TTC9, TUFT1, UBAP2L, UBE2I, UBE2K, UBE2Q1, UBE2V1, UBFD1, UBQLN4, UHRF1, UNC5B, VANGL1, VAV2, VAV3, VDAC1, VEZT, VPS37C, WDHD1, XRCC2, YARS1, YIPF6, ZBTB9, ZFP64, ZNF367, ZNF468, ZNF544, ZNF552, ZNF93, ZNRF2, ZWILCH, ZWINT

Column: 12859_2017_1467_MOESM1_ESM.xlsx-Module_1-miRNA_sponge_interactions_69468
Genes (471): AAGAB, ABHD12, ABHD17C, ACTG1, ADAMTS14, ADIPOR1, ADM2, ADNP, ADSS2, AFTPH, AHCY, AIFM1, ALDH18A1, AMMECR1, ANAPC7, ANKRD22, ANLN, AP1AR, AP1S1, AP1S3, APH1A, ARF1, ARF3, ARHGAP11A, ARHGAP39, ARL3, ASF1B, ATP6AP1, ATP8B1, AUNIP, AURKA, B4GALT3, BAIAP2L1, BCL9, BICDL1, BIRC5, BMP8A, BPNT1, BRCC3, BRIP1, BSPRY, BUB3, BZW1, C1QTNF6, C1orf74, C21orf58, C2orf15, CABLES2, CACFD1, CACNB3, CACYBP, CAMK2N2, CANT1, CAPZA1, CARD14, CBX2, CBX3, CBX4, CCDC120, CCN4, CCNA2, CCNB1, CCNE1, CCNE2, CCNF, CDC42SE1, CDC6, CDC7, CDCA4, CDCA5, CDCA8, CDK1, CDS1, CDT1, CELSR3, CEMIP, CENPA, CENPF, CENPK, CENPL, CENPU, CEP55, CERS2, CILP2, CIT, CKAP2L, CKAP4, CLEC5A, CLSPN, CNIH2, COG2, COL10A1, COL11A1, COL24A1, COPA, CORIN, CORO2A, CRACD, CRB3, CSTF3, CTXN1, CYB561, DARS2, DBNDD1, DCAF13, DCAF7, DCTPP1, DDR1, DEPDC1, DEPDC1B, DHX34, DIABLO, DIAPH3, DLG3, DOLPP1, DOP1B, DPM2, DSN1, DTL, E2F1, E2F7, E2F8, ECE2, ECT2, EEIG1, EFNA3, EFNA4, EIF2AK1, ELAVL1, EME1, ENTPD7, ENY2, EPN3, ERBB3, ESCO2, ESM1, ESRP1, ESRP2, EZR, FAM110A, FAM111B, FAM241B, FANCA, FANCD2, FANCF, FANCI, FBN2, FBXL19, FBXO45, FBXO46, FEN1, FKBP4, FLVCR1, FN1, FOXM1, FOXRED2, FUS, FXYD3, GALNT1, GALNT7, GEMIN7, GINS1, GINS2, GJB2, GOLM1, GON7, GPRIN1, GRHL2, GRM4, GRM8, GSK3A, GTSE1, H2AX, HAGHL, HAPLN1, HDGF, HID1, HJURP, HM13, HMGA1, HMGB3, HMGN1, HMMR, HNRNPA2B1, HNRNPAB, HNRNPC, HNRNPF, HNRNPU, HOXC11, HOXC13, HPRT1, HSF2BP, IBSP, IFT22, ILDR1, INHBA, INTS14, IPPK, IQGAP3, IRX5, ISG20L2, JPT1, KCTD13, KCTD5, KDF1, KDM5B, KIF11, KIF14, KIF15, KIF18A, KIF21A, KIF23, KIF24, KIF26B, KIF2C, KIF4A, KIF4B, KNOP1, KNSTRN, KRAS, LAGE3, LAMP5, LEF1, LMNB1, LPAR2, LRRC1, LRRC15, LRRC46, LRRC56, LRRC59, LRRC8E, LSM14B, LSM4, LTAP1, MACROH2A1, MAD2L1, MAL2, MANEAL, MAP7, MAPK13, MAPKAPK2, MARCKSL1, MARK2, MATN3, MAZ, MBOAT2, MBOAT7, MCM10, MCM2, MCM4, METTL1, MIPOL1, MISP, MKI67, MMP1, MMP11, MMP13, MORF4L2, MRPL17, MRPL3, MRPL42, MSI2, MTHFD2, MYO5B, NABP2, NACC1, NAT14, NCAPG, NCAPH, NCOA5, NDE1, NDUFAF6, NECTIN4, NEK2, NHERF1, NIPSNAP1, NONO, NPNT, NUDT16L1, NUP210, NUSAP1, ODF2, OLR1, ORC6, OTUB2, OVOL1, P3H4, PACC1, PAGR1, PAICS, PAK4, PAQR4, PARD6B, PARN, PARP1, PBK, PCLAF, PDIA4, PDIA6, PDRG1, PDXDC1, PFKFB4, PGK1, PGP, PHKG2, PIGM, PIK3R2, PIMREG, PIP4K2C, PITX1, PMM2, POC1A, POGK, POLQ, POSTN, PPME1, PRC1, PRIM2, PROM2, PRR11, PRR15L, PRRG2, PRRG4, PRSS8, PSRC1, PTBP1, PTK6, PYCR1, PYCR3, PYGO2, RAB10, RAB11FIP4, RAB17, RAB26, RAB5IF, RAB8A, RABIF, RACGAP1, RAD51, RAD51AP1, RALGPS2, RAP2C, RASL11B, RASSF7, RAVER1, RBBP8NL, RBM47, RBM8A, RCC1, RCC2, RFC2, RHPN1, RIPPLY3, RMI1, RMI2, RNF187, RPUSD1, RRM2, RTKN2, RUMY1, RUMY2, RUMY4, RUSC1, S100A14, SACK1D, SACK1H, SAE1, SAMD10, SAPCD2, SBK1, SDC1, SEC23B, SEC61A1, SELENOI, SEMA4A, SEMA4B, SEPHS2, SFPQ, SGO1, SHCBP1, SHROOM2, SHTN1, SIPA1L3, SKA1, SKA3, SLC12A8, SLC20A1, SLC25A22, SLC25A44, SLC2A1, SLC35A2, SLC35D4, SLC37A1, SLC39A11, SLC39A9, SLC4A5, SLC50A1, SLC52A3, SMC4, SMG7, SNRNP25, SNRPE, SORD, SOX12, SOX4, SPATA33, SPATS2, SPC25, SPINT1, SPINT2, SRP9, SRPRB, SRSF1, SRXN1, SSX2IP, ST14, STIL, STRBP, STX1A, TESMIN, TFAP2A, TFRC, TIMELESS, TIMM17A, TK1, TMED3, TMEM125, TMEM184A, TMEM63B, TMEM79, TMEM9, TOMM34, TOP1, TOP2A, TOR2A, TOR3A, TPD52, TPM3, TPX2, TRAF4, TRAF7, TRIB3, TRIM11, TRIM46, TRIM59, TRIM62, TRIP13, TSEN34, TTC39A, TTC9, TUFT1, UBAP2L, UBE2I, UBE2K, UBQLN4, UHRF1, UNC5B, VAV2, VAV3, VEZT, WDHD1, XRCC2, YARS1, ZBTB9, ZFP64, ZNF367, ZNF468, ZNF93, ZNRF2, ZWILCH, ZWINT

Column: 12859_2017_1467_MOESM1_ESM.xlsx-Module_1-Unnamed_4
Genes (541): AAGAB, ABHD12, ABHD17C, ACTG1, ADAMTS14, ADIPOR1, ADM2, ADNP, ADSS2, AFTPH, AHCY, AIFM1, ALDH18A1, AMMECR1, ANAPC7, ANKRD22, ANLN, AP1AR, AP1S1, AP1S3, APH1A, ARF1, ARF3, ARFIP2, ARHGAP11A, ARHGAP39, ARL3, ARPC5, ASF1B, ATAD2, ATP5IF1, ATP6AP1, ATP6V1G1, ATP8B1, AUNIP, AURKA, B4GALT3, BAIAP2L1, BCL9, BICDL1, BIRC5, BMP8A, BPNT1, BRCC3, BRIP1, BSPRY, BUB3, BZW1, C1QTNF6, C1orf74, C21orf58, C2orf15, CABLES2, CACFD1, CACNB3, CACYBP, CAMK2N2, CANT1, CARD14, CBX2, CBX3, CBX4, CCDC120, CCN4, CCNA2, CCNB1, CCNE1, CCNE2, CCNF, CD2AP, CDC42SE1, CDC6, CDC7, CDCA4, CDCA5, CDCA8, CDK1, CDS1, CDT1, CELSR3, CEMIP, CENPA, CENPF, CENPK, CENPL, CENPU, CEP55, CEP85, CERS2, CILP2, CIT, CKAP2L, CKAP4, CLEC5A, CLSPN, CNIH2, COG2, COL10A1, COL11A1, COL24A1, COPA, CORIN, CORO2A, CRACD, CRB3, CSTF3, CTXN1, CYB561, DARS2, DBF4, DBNDD1, DCAF13, DCAF7, DCTPP1, DDR1, DEPDC1, DEPDC1B, DHTKD1, DHX34, DIABLO, DIAPH3, DLG3, DNMT3A, DOLPP1, DOP1B, DPM2, DSN1, DTL, E2F1, E2F3, E2F5, E2F7, E2F8, EAF1, ECE2, ECT2, EEIG1, EFNA3, EFNA4, EIF2AK1, ELAVL1, ELAVL2, EME1, ENTPD7, ENY2, EPN3, ERBB3, ESCO2, ESM1, ESRP1, ESRP2, EZR, FAM110A, FAM111B, FAM241B, FANCA, FANCD2, FANCF, FANCI, FBN2, FBXL19, FBXO45, FBXO46, FEN1, FKBP4, FLVCR1, FN1, FOXM1, FOXP3, FOXRED2, FUS, FXYD3, GALNT1, GALNT7, GATA3, GEMIN7, GINS1, GINS2, GJB2, GOLM1, GOLT1B, GON7, GPR68, GPRC5A, GPRIN1, GRHL2, GRM4, GRM8, GSK3A, GSKIP, GTSE1, H2AX, HAGHL, HAPLN1, HDGF, HID1, HJURP, HM13, HMGA1, HMGB3, HMGN1, HMMR, HNRNPA2B1, HNRNPAB, HNRNPC, HNRNPF, HNRNPU, HOXC11, HOXC13, HPRT1, HSF2BP, HSPA5, IBSP, IFT22, ILDR1, INHBA, INTS14, IPPK, IQGAP3, IRX5, ISG20L2, JARID2, JPT1, KCNJ11, KCTD13, KCTD5, KDF1, KDM5B, KIF11, KIF14, KIF15, KIF18A, KIF21A, KIF23, KIF24, KIF26B, KIF2C, KIF4A, KIF4B, KNOP1, KNSTRN, KRAS, LAGE3, LAMP5, LEF1, LMNB1, LPAR2, LRRC1, LRRC15, LRRC46, LRRC56, LRRC59, LRRC8E, LSM14B, LSM4, LTAP1, LYPLA2, MACO1, MACROH2A1, MAD2L1, MAL2, MANEAL, MAP7, MAPK13, MAPKAPK2, MARCKSL1, MARK2, MATN3, MAZ, MBOAT2, MBOAT7, MCM10, MCM2, MCM4, METTL1, MIPOL1, MISP, MKI67, MMP1, MMP11, MMP13, MORF4L2, MRGBP, MRPL17, MRPL3, MRPL42, MSI2, MTHFD2, MYB, MYCBP, MYO5B, NABP2, NACC1, NAT14, NCAPG, NCAPH, NCOA5, NDE1, NDRG3, NDUFAF6, NDUFB4, NECTIN2, NECTIN4, NEK2, NHERF1, NIPSNAP1, NONO, NPNT, NSD2, NSF, NUDT16L1, NUP210, NUSAP1, ODF2, OLR1, ORC6, OSTC, OTUB2, OVOL1, P3H4, P4HB, PACC1, PAGR1, PAICS, PAK4, PAQR4, PARD6B, PARN, PARP1, PBK, PCLAF, PDIA4, PDIA6, PDIK1L, PDRG1, PDXDC1, PEX11B, PFKFB4, PGK1, PGP, PHF6, PHKG2, PIGM, PIK3R2, PIMREG, PIP4K2C, PITX1, PKM, PLK4, PMM2, POC1A, POGK, POLQ, POSTN, PPME1, PRC1, PRIM2, PROM2, PRR11, PRR15L, PRRC1, PRRG2, PRRG4, PRSS8, PSRC1, PTBP1, PTK6, PYCR1, PYCR3, PYGO2, R3HDM1, RAB10, RAB11FIP4, RAB17, RAB26, RAB5IF, RAB8A, RABIF, RACGAP1, RAD51, RAD51AP1, RALGPS2, RAP2C, RASL11B, RASSF7, RAVER1, RBBP8NL, RBM47, RBM8A, RCC1, RCC2, RELT, RFC2, RHPN1, RIPPLY3, RMI1, RMI2, RNF187, RNF34, RNFT2, RPS6KA1, RPUSD1, RRM2, RTKN2, RUMY1, RUMY2, RUMY4, RUSC1, S100A14, SACK1D, SACK1H, SAE1, SAMD10, SAMD12, SAPCD2, SBK1, SDC1, SDHC, SEC23B, SEC61A1, SEC61A2, SELENOI, SEMA4A, SEMA4B, SEPHS2, SFPQ, SFXN2, SGO1, SHCBP1, SHROOM2, SHTN1, SIPA1L3, SKA1, SKA3, SLC12A8, SLC20A1, SLC24A2, SLC25A22, SLC25A44, SLC2A1, SLC35A2, SLC35B2, SLC35D4, SLC37A1, SLC39A11, SLC39A9, SLC44A1, SLC4A5, SLC50A1, SLC52A3, SMC4, SMG7, SNRNP25, SNRPD1, SNRPE, SORD, SOX12, SOX4, SPATA33, SPATS2, SPC25, SPINT1, SPINT2, SRP9, SRPRB, SRSF1, SRXN1, SSX2IP, ST14, STIL, STMN1, STRA6, STRBP, STX1A, SUCO, SUMO3, TBL2, TESMIN, TET3, TFAP2A, TFRC, TIMELESS, TIMM17A, TK1, TMED3, TMEM125, TMEM184A, TMEM63B, TMEM79, TMEM9, TOMM34, TOP1, TOP2A, TOR2A, TOR3A, TPD52, TPI1, TPM3, TPX2, TRAF4, TRAF7, TRAPPC14, TRIB3, TRIM11, TRIM46, TRIM59, TRIM62, TRIP13, TSEN34, TTC39A, TTC9, TUFT1, UBAP2L, UBE2I, UBE2K, UBE2Q1, UBE2V1, UBFD1, UBQLN4, UHRF1, UNC5B, VANGL1, VAV2, VAV3, VDAC1, VEZT, VPS37C, WDHD1, XRCC2, YARS1, YIPF6, ZBTB9, ZFP64, ZNF367, ZNF468, ZNF544, ZNF552, ZNF93, ZNRF2, ZWILCH, ZWINT
